Source: Rummagene, which extracts columns of genes from supplementary tables. Genes are given as human symbols even where the study used another organism, and not in the table's order.

Genes (13): TAP2, PSMB8, TAPBP, PSMB10, ERAP1, CASP7, TAP1, TAPBPL, ERAP2, CD274, PSME1, PSMB9, PDIA3
Column: 13046_2024_3187_MOESM1_ESM.docx-0-Potential_IRF2_Binding_Score_at_1_kb_of_Transcription_Start_Site_1; 13046_2024_3187_MOESM1_ESM.docx-1-Potential_IRF1_Binding_Score_at_1_kb_of_Transcription_Start_Site_1

Paper: PMC11446056
